Gene lists read by software from the paper's tables and supplementary files (Rummagene). Names were converted to human gene symbols, whatever the organism studied; row order is not kept.

Genes (1104): AASS ABAT ABCA5 ABCC3 ABHD4 ABI3BP ACACA ACADVL ACAT1 ACBD4 ACBD7 ACSF2 ACSM3 ACSS1 ACTMAP ADAT2 ADCY1 ADGRA3 ADGRG1 ADSL AEN AFG2B AGAP2 AGBL2 AHNAK2 AIMP2 AIRIM AKAP1 ALDH18A1 ALDH1B1 ALDH6A1 ALDOC ALG1 ALKBH6 ALKBH8 ALYREF AMD1 ANAPC1 ANG ANKRA2 ANKRD1 ANKRD27 ANO8 ANPEP ANTXR1 AP1G2 AP5M1 APEX1 APH1B APLP2 APOBEC3D APOBEC3F APOBEC3G ARFGAP3 ARID3B ARL4C ARL8A ARMC3 ARMC6 ARMC9 ARMCX2 ARSD ASAP3 ASNS ATAD3A ATAD5 ATOSB ATP1B2 ATP2B4 ATP5MC1 ATP6V0A1 ATP8B1 ATP8B3 AUNIP AZGP1 B3GALT6 BAG1 BAIAP2 BAX BAZ2B BCAT1 BCCIP BCL11A BCLAF1 BCORL1 BDH2 BLVRB BMAL1 BMPER BOP1 BORA BRPF3 BTBD8 BTG2 BTN3A3 BZW2 C15orf61 C1QBP C1orf115 C1orf54 C4orf46 C5orf34 CA11 CA5B CAD CADM4 CALCOCO1 CALML4 CAPN15 CAPN5 CAPN6 CAPNS1 CARF CBFA2T2 CC2D2A CCDC110 CCDC138 CCDC186 CCDC191 CCDC71L CCDC80 CCDC86 CCL2 CCNA1 CCNE1 CCNG2 CCNJ CD200 CD22 CD274 CD68 CD82 CDC25A CDC45 CDC6 CDCA7 CDCA7L CDKN1A CDS1 CEBPG CEMIP CENPP CENPV CENPW CEP44 CEP83 CFAP251 CFI CHAC2 CHAF1A CHMP4C CHPF CHRNB1 CHST12 CIB2 CIPC CISD3 CKMT1B CLDN10 CLDN12 CLIP2 CLIP3 CLN6 CLSPN CLSTN3 CLU CMSS1 CNKSR2 CNNM1 CNTFR CNTN1 CNTNAP1 COA7 COG1 COL1A1 COL3A1 COL6A1 COL6A2 COLEC12 COQ8A CORO2A CPE CPEB4 CPNE2 CPNE7 CPT2 CRABP2 CRAT CREB3L1 CREB3L3 CRISPLD1 CRY1 CSNK1G1 CSPP1 CTBS CTF1 CTH CTRL CTSD CTSO CTSS CUL4A CUL7 CUTA CXCL8 CYB5D1 CYB5R1 CYLD CYP1A1 CYP27A1 DBP DCAF4 DCTPP1 DCUN1D5 DDIAS DDX10 DDX31 DDX46 DENND3 DEPP1 DGKA DHODH DHPS DHX37 DHX9 DIS3L DKC1 DKK1 DKK3 DLAT DNA2 DNAAF9 DNAJC11 DNAJC18 DNAJC2 DNAJC4 DNALI1 DNASE1L1 DOCK6 DOK5 DOP1B DPH2 DSCC1 DUS3L DUSP1 DUSP14 DYRK1B DZIP3 E2F1 E2F2 E2F5 EARS2 EBF3 ECE1 ECM1 ECSIT EDEM2 EEF2K EEF2KMT EEIG1 EFCAB13 EFEMP2 EFNA3 EGF EHD2 EIF1AX EIF3J EIF4EBP1 EIF5 ELAC2 ELAPOR1 ELOVL7 ENC1 ENOPH1 ENTPD4 ENTR1 EPAS1 EPG5 ERBB2 ERCC6L ERCC8 ESF1 ETNK2 EXO1 EXOSC5 FABP5 FAM111B FAM114A1 FAM149B1 FAM168A FAM171A2 FAM216A FAM221A FAM228B FAM234A FAM43A FAM81A FAM86B2 FANCM FARSB FASN FASTKD3 FAXDC2 FBL FBXL7 FBXO30 FCHSD1 FEN1 FER1L6 FERMT1 FIG4 FIRRM FJX1 FN1 FN3K FNDC4 FRAT2 FRMD3 FRRS1L FSTL1 FUCA1 FUS FXN FZD3 GAA GABPB1 GAL GALNT12 GALNT13 GAR1 GBP2 GBP3 GBP4 GEMIN5 GFM1 GGCT GINS2 GINS4 GLDC GLMP GMNN GNB4 GNL3 GNL3L GNPDA1 GNPNAT1 GOLGA8H GOLGA8J GOPC GPATCH4 GPD1L GPR137C GPR37 GPR63 GPRASP1 GPRC5A GPRC5B GPX3 GRAMD1C GRB14 GRN GSDMB GSTM2 GSTT2 GSTT2B GTF3A GUCY1A1 GUF1 H1-0 H1-2 H1-5 H2AC13 H2AC15 H2AC21 H2AC4 H2AC7 H2AC8 H2BC13 H2BC26 H3C1 H3C12 H3C13 H3C8 H4C11 H4C13 H4C2 H4C4 HAUS6 HCFC1R1 HDAC5 HDAC6 HGSNAT HID1 HIF3A HILPDA HLA-A HLA-B HLA-C HLA-DMA HLA-E HLA-F HLA-G HLF HMGCL HMGCS1 HNRNPM HPSE HPSE2 HSD11B2 HSD17B14 HSPA14 HSPA9 HSPB6 HSPBAP1 HSPD1 HSPG2 HSPH1 HTR1D HTR2B HYAL1 HYCC1 ICA1 ICAM1 IDNK IDS IFI27L2 IFI35 IFI6 IFITM2 IFRD2 IGFBPL1 IGIP IGSF8 IL10RB IL11 IL12RB2 IL15 IL1B IL22RA1 IMP4 IMPDH1 INA INHBA INO80B INSIG1 INSL3 INTS13 IPO4 IQGAP3 IRAK2 IRF9 ISOC2 ITGA1 ITGA11 ITGA3 ITGA5 ITGB3 ITGB5 ITM2B JPH1 JUP KANK2 KAT2B KATNB1 KBTBD8 KCND1 KCNQ5 KCTD18 KCTD7 KDELR3 KDM5B KIAA0319L KIAA0513 KIF3C KIF5C KLF11 KLF9 KLHDC1 KLHDC2 KLHDC9 KLHL18 KLHL36 KREMEN1 LAMA5 LAP3 LAPTM5 LAYN LDAF1 LGALS1 LGALS3 LGALS3BP LGI1 LGR5 LHPP LIAS LIF LIMS1 LIN9 LIPG LIPH LMBRD1 LOXL2 LOXL3 LPAR3 LRIG3 LRP1 LRP10 LRP4 LRRC34 LRRC37B LRRC4B LTBP3 LTBP4 LTV1 LYAR LYST MAD2L1 MAGEA8 MAGED2 MAN2B1 MANSC1 MAP1A MARCHF2 MARK4 MARS2 MBD5 MBLAC2 MBNL3 MBTD1 MCF2L2 MCM10 MCM3 MCM4 MCOLN2 MDN1 ME2 MEGF8 MELTF MERTK METTL1 METTL8 MFGE8 MFSD11 MFSD6 MGA MICU3 MIDN MIF4GD MIMS1 MIPEP MIX23 MKKS MKNK1 MMP14 MMUT MPHOSPH6 MPPE1 MPV17L MR1 MRC2 MRE11 MRM1 MRPL1 MRPL15 MRPL4 MRPL41 MRPS34 MRTO4 MSRB2 MTAP MTBP MTERF3 MTFP1 MTFR1 MTFR2 MTHFD1L MTHFD2 MTMR11 MTMR3 MVP MYB MYBBP1A MYC MYCBP2 MYCN MYO1C MYORG NAA16 NAA25 NAGK NANP NAP1L5 NARS2 NAT10 NAV2 NBR1 NCAM2 NCOA1 NCOA5 NCSTN NDRG1 NDUFAF2 NDUFAF4 NDUFAF6 NDUFAF8 NEFL NEFM NEIL1 NEMP1 NES NETO2 NFKBIB NFKBIZ NID2 NIT1 NLE1 NLGN2 NLGN3 NLN NLRP1 NME1-NME2 NMRK1 NOL11 NOL6 NOL8 NOL9 NOLC1 NOP14 NOP16 NOP56 NOPCHAP1 NOS2 NOTCH3 NOXRED1 NPC2 NPM1 NPR2 NR6A1 NSUN2 NSUN7 NT5DC2 NUAK2 NUCB1 NUCLEOLIN NUDT19 NUMB NUP210 NUP62CL ODC1 OLFML2A OLFML3 OPHN1 OPTN OR2T12 ORAI3 ORC1 ORC6 OSGEPL1 OTUD6B P2RX4 PA2G4 PABPC1L PACRGL PADI3 PAG1 PAGE1 PAK1IP1 PALM PAPPA PARP3 PARPBP PATJ PAWR PAXIP1 PBK PBX1 PCBP3 PCDHB9 PCF11 PCOLCE PDCD1LG2 PDE3B PDE9A PDGFRL PDK4 PDSS1 PDZRN3 PER2 PES1 PFAS PGAM1 PGAM2 PGAM5 PGAP3 PGP PGPEP1 PHEX PHF1 PHLDA2 PHYH PHYHIPL PIGW PIGZ PIM1 PINX1 PLA2G4A PLAU PLCD3 PLD1 PLD3 PLD6 PLEKHH2 PLEKHM1 PLIN3 PLPP5 PLPPR2 PLSCR4 PLXDC2 PLXNB2 PM20D2 PMAIP1 PML PNO1 PNPLA2 PNPLA8 PNPT1 PNRC1 PODXL2 POLE2 POLR1A POLR1B POLR1E POLR1F POLR1G POLR3B POLR3G POLR3K POP1 PORCN PPA1 PPARGC1B PPAT PPDPF PPID PPIF PPM1K PPP1R13L PPP1R15A PPP2R5B PPP4R3A PPRC1 PRAF2 PRDX4 PRKAG1 PRMT3 PROCR PROSER1 PRPS1 PRUNE2 PSAP PSAT1 PSG4 PSG5 PSMG1 PTCHD4 PTDSS1 PTGER2 PTGFR PTGS1 PTPRM PTPRN PTX3 PUM3 PUS1 PUS7 PYGO1 PYROXD2 QPRT QRFPR QSOX1 QTRT2 RAB27B RAB3B RAB3D RAB6B RABAC1 RABEPK RAD54B RALGPS1 RASA4 RASA4B RASGRF2 RASL10B RBM19 RCL1 REEP6 RETREG1 REXO2 RFC3 RGS19 RGS9 RHBDF1 RIDA RING1 RIOX1 RIOX2 RIPK1 RIT1 RMND5B RND2 RNF157 RPIA RPS6KC1 RPUSD4 RRAS RRBP1 RRP12 RRP15 RRP1B RRP9 RRS1 RSPH3 RSRP1 RUMY4 RUNDC3A RUSF1 RUVBL1 RWDD2A RXYLT1 SAMD9L SARAF SAT1 SAT2 SBK1 SBNO1 SCARB1 SCD SCG2 SCPEP1 SDAD1 SDC1 SDC4 SEC24D SECTM1 SELENBP1 SEMA3C SEMA3E SEMA4F SEMA4G SEMA6C SEPHS1 SEPTIN4 SERINC1 SERPINB1 SERPINE1 SESN3 SETD6 SETMAR SEZ6L2 SFRP1 SFXN3 SFXN4 SGCB SHISA4 SHMT2 SIAE SKA3 SKAP2 SKP2 SLC10A5 SLC12A4 SLC12A6 SLC15A1 SLC16A1 SLC16A3 SLC17A5 SLC19A2 SLC19A3 SLC1A4 SLC22A17 SLC25A19 SLC25A32 SLC25A33 SLC27A5 SLC29A1 SLC29A4 SLC2A10 SLC2A12 SLC35D2 SLC35F2 SLC37A1 SLC44A2 SLC44A5 SLC4A5 SLC50A1 SLC66A3 SLC6A15 SLC6A17 SLC7A2 SLC7A5 SLC7A6 SLC8B1 SLC9B2 SLCO4C1 SMIM14 SMIM3 SMPD1 SMPDL3B SNN SNPH SNRPN SNX29 SORD SORT1 SP140L SPAG1 SPATA20 SPINT1 SPPL2A SQLE SQOR SRFBP1 SRRT SRSF1 ST3GAL3 ST8SIA5 STC1 STMN2 STOX1 STRADA STRBP STX1B STX3 STXBP2 SUPV3L1 SYN1 SYNE2 SYT11 SYT9 TAF4B TAF5 TAP1 TAPBP TBC1D2 TBC1D30 TBC1D4 TBC1D8B TCP1 TCP11L2 TECPR2 TENT5C TEP1 TERT TESK1 TESK2 TEX15 TFAP2C TFAP4 TFB2M TFRC TGFB1I1 TGFB2 TGM2 THAP4 THBS3 THEMIS2 THNSL2 THOP1 THSD4 TICRR TIGAR TIMM10 TIMM21 TIMM44 TIMP3 TINF2 TIPE1 TLCD2 TLE3 TLR5 TM4SF19 TMC7 TMEM106A TMEM116 TMEM150C TMEM158 TMEM255A TMEM267 TMEM33 TMEM35A TMEM35B TMEM53 TMEM54 TMEM59L TMEM63B TMEM87B TMEM8B TMSB15A TMSB4X TMTC1 TNFAIP2 TNFRSF11A TNFRSF9 TOM1 TOM1L2 TOMM22 TOMM40 TOP6BL TP53INP1 TP53INP2 TP53TG3 TPP1 TPTE TRAPPC1 TRHDE TRIP13 TRIT1 TRMT1 TRNT1 TRPM4 TSEN2 TSPAN31 TSSK3 TTC39B TTF2 TTLL1 TTLL7 TUB TUBG2 TYSND1 UCHL3 UGCG UIMC1 UNG UQCRFS1 URB2 USE1 USP11 USP15 UTP14A UTP15 UTP18 UTP20 UTP25 VAMP5 VANGL2 VAT1 VIPR1 VPS35L VWDE WDR35 WDR4 WDR43 WDR45 WDR77 WDR89 WDTC1 XPO4 XYLB XYLT2 YIF1B YIPF2 YPEL1 YPEL3 YRDC ZBTB2 ZBTB20 ZBTB8B ZC3H6 ZDBF2 ZDHHC12 ZER1 ZFHX2 ZFP36 ZFPL1 ZFYVE1 ZKSCAN1 ZMAT1 ZMPSTE24 ZMYND12 ZNF100 ZNF107 ZNF124 ZNF138 ZNF215 ZNF239 ZNF25 ZNF326 ZNF358 ZNF367 ZNF430 ZNF467 ZNF480 ZNF488 ZNF630 ZNF639 ZNF695 ZNF724 ZNF804A ZNF92 ZNHIT6 ZSWIM4 ZSWIM8 ZYG11A
Column: 41419_2021_4120_MOESM2_ESM.xlsx-Sheet1-Table_S2_MYCN-responsive_gene_list_1_5_fold_p_0_05
Caption: < 0.05 were identified, with 599 genes being upregulated and 771 genes downregulated (Table **S2**)  Table S2

Genes (10): ATIC B2M CAD DHODH MYCN PAICS PFAS PPAT PSPH UMPS
Column: 41419_2021_4120_MOESM1_ESM.docx-0-Table_S1_qRT-PCR_primers
Caption: B21202, Houston, TX on an iQ5 real-time PCR system (Bio-Rad) with gene-specific primers (Table **S1**)  Supplemental Information

Paper: PMC8405683
